Paper: PMC3573348
Source: Rummagene, which extracts columns of genes from supplementary tables. Genes are given as human symbols even where the study used another organism, and not in the table's order.

Column: fonc-03-00021.nxml--Gene
Caption: apoptotic genes and differentiation markers supported greater “stemness” of LRECb vs. LRECe (Tables 1– **3**)  Top 10 up-regulated and down-regulated genes in LRECb vs. LRECeUP-REGULATED IN LRECbLOC786372RPS7CFL1RRN3COL1A2TRIB2HSPB6NUP153SLC10A5RPL13DOWN-REGULATED IN LRECbXISTC19H17orf49 (BAP18)SFRS5THAP3STK11IPUGP2SLC3A2CAMK2DEIF4E3ATXN7L3B
Genes (16): NR5A2, PAX6, SIX2, FNDC3B, THY1, HIP1, TERF1, TRIB2, KRT19, NUP153, ESR1, HNF4A, ALDH3B1, KRT5, SOX15, NES

Column: fonc-03-00021.nxml--Gene_symbol
Genes (17): UGP2, THAP3, TRIB2, EIF4E3, COL1A2, RPL13, CAMK2D, NUP153, SRSF5, RPS7, HSPB6, STK11IP, SLC10A5, SLC3A2, RRN3, ATXN7L3B, CFL1

Column: Table_1.XLS-LRECb_vs_ECb-Unnamed_2
Caption: analysis identified 605 genes that were differentially expressed between these two cell types (Table **S1**)  Microsoft excel worksheet listing transcripts whose abundance differs between cell types. Comparisons are: LRECb vs. ECb, LRECe vs. ECe, LRECb vs. LRECe, and ECb vs. ECe  Click here for additional data file
Genes (476): SNAP91, MGST3, NR5A2, LUC7L, SCRN3, CELA2A, HNRNPDL, SOBP, ARID5A, GPSM2, PSMC2, SUPT5H, AIFM1, AFDN, EPHX1, GTF2IRD2, NGEF, FBXL14, KLHL20, HPCA, RPS27A, BAG6, PGM2, PPA1, SRSF5, HSPA4L, BPTF, RAMP1, CDC42BPG, USP42, PCBP4, LACTB, CCNT2, SRSF6, NRIP1, RGL2, CDC7, RBM15, EML4, MYL6, RGS1, SPG7, ATPAF2, ATP5F1A, ME2, COL4A3, NEFM, CDCA3, EXOSC9, DRD2, ATAD5, CDH3, TRDMT1, MYD88, YPEL1, CNN3, BAMBI, TMEM208, TMEM156, FAM149B1, IRAG1, SETD5, TAOK3, ZNF793, VWCE, RASAL1, NUP153, ATF4, GALNT16, ARHGAP21, PNPLA3, CCNYL1, DNAJC22, ATP6AP2, SLC10A5, CAPN2, OGT, CABYR, MDC1, FGF10, ZDHHC5, NRP1, MICU2, SULT1B1, UTP18, ASB7, BAZ1B, COL11A1, IL1RAP, DNMBP, SREK1, MOGAT1, CASP1, XYLB, ANGPT2, WDR5, SF3A3, DDB2, SIRT1, SRRM1, NMT2, TAPT1, RAD54B, ZIC3, RPIA, HNRNPUL1, CALB1, CKAP2, MYOM1, AGPS, VMA21, MC4R, EFEMP1, AHCYL2, GCNT1, GNE, CWF19L1, JKAMP, TCN1, MTMR7, PPP1R10, PTK2, FAM32A, PAX6, CCDC8, SMAD4, MYH2, PDGFB, NAA60, DMXL1, STT3B, DBI, PSMD13, CTDSP2, RIBC1, TRIP4, RNF7, PDLIM7, FST, CTCF, MRPL14, RNF220, CTNS, AZGP1, PSAT1, ADSS2, FETUB, R3HDM2, DPM3, DDX46, GJA3, TRAPPC6B, BST2, CFAP53, MME, HSPA8, LSM14A, FMR1NB, CNOT9, ZW10, P2RY14, CPXM1, OAS1, S100A12, METTL3, PLEKHA2, COPS4, GTF2B, APOL3, DCAF12, PUF60, TRIM41, RHOH, EPHA2, CAMP, PITRM1, VGLL1, PROCA1, RPS4Y1, FXYD6, SRSF1, STARD10, SIX2, NUP205, NXPE3, SETD6, WEE1, PPP2R5E, EIF3I, RBM34, SETMAR, PCBP1, RFTN2, EXOC4, ARHGAP30, CD8A, HSD17B6, ZFP1, CSN2, ST3GAL6, ANKLE1, SLC6A20, UBR7, LTBP2, HSPA4, CCDC51, SLC13A2, SF3B1, RTN1, PTPRC, ANTXR2, IL22RA1, TERF1, ALDH3B1, HRH1, BNIPL, PPEF1, IMMT, SUMF1, DSE, NCAPG2, ZCWPW1, MYH14, NT5C3B, NCSTN, SDHC, GLIPR2, SARS2, EFHB, RNF26, ESD, GLT8D2, DDX6, AADAT, P2RY1, IPO13, AHDC1, IDH3B, SPINT1, SCYL2, SBNO1, AGT, FBL, NFE2, GPBP1L1, MTRF1, NDUFC1, MAGEF1, IL2RA, ZDHHC17, SAFB2, LMBRD1, POSTN, NHERF2, SNRPG, MKI67, ARFGEF2, FBP1, TRIM4, KDM4B, CDKN2AIP, SYNM, UBE2M, USP15, FABP5, REV3L, ZNF484, HNRNPA3, PPIG, PABPC1, ZZZ3, BACH1, RPS14, ZC3H13, BTF3L4, SNX17, NUB1, HIF1A, CD3E, NSD1, CEBPZ, ATP5ME, SLC25A24, CAMTA1, TSC1, USP25, PLEKHA8, ZFP36, CREB3, DHRS12, RPL3, EEF1A1, CSNK1G1, CCR4, SPTY2D1, NR1H2, LIN7C, PIK3R4, LAPTM4A, MRM3, TAGAP, ADD1, GPSM3, ECM1, PPFIBP2, C3, LDLRAP1, EXO1, SMARCAD1, ZKSCAN8, RBM14, ARV1, DVL2, GNB4, PTPN6, ZFP64, HNRNPF, SCNN1G, ZCCHC8, TTC9C, NKIRAS1, FGF1, RPS11, CC2D1B, SAT2, NCKIPSD, HOXA9, CRTAM, YTHDC1, PRDM1, URB2, LAMC2, TAF1B, SMARCC2, PHKG2, UBE2V1, TBCEL, TFDP2, ITSN1, CENATAC, PHYHD1, UBE2D1, SYNCRIP, FNDC3B, CASR, MXI1, EFS, SSR2, CEP350, TXNIP, RTP3, CPEB1, COG4, CDK13, PLAT, BUD13, ERAL1, CCNB1, STING1, SOX15, PAPOLG, SLC38A11, S100PBP, MRPL58, KNG1, FLII, TIMM22, USP20, PWP1, WWP1, MED13L, SUB1, PCDH10, BRAF, GPANK1, TAF1, FBN3, CYTH2, SRRT, CDC25B, ASPM, LUC7L3, RGS16, CUEDC2, HNF4A, OSBPL7, PKN2, DRC9, IKBIP, ZNF627, NES, POLM, TIMM8B, FTH1, FMOD, TBX21, SP140L, ETNK2, CILP, EEF1G, PLXDC2, LDHA, CPSF4, VPS26C, PARD3, EIF5B, FGF2, SNRPD1, RDX, VPS50, ACTA1, SLAIN2, DNAJC14, EPHA1, CXCR4, COL4A1, TMEM87A, MAP6D1, KRT5, C2CD2L, KIF20B, NUP107, ESR1, POP4, THAP9, PPM1M, PON3, SDF4, NLGN1, TRIP10, RMND5A, MCEMP1, GINS3, BOLL, SERHL2, FNDC1, TUBA1A, TNNT3, REN, EAF1, PRPF39, MTBP, PIGV, RGS4, PCNT, ARL10, NSUN2, HHIPL2, OXCT1, SLC25A34, PAM, SLC16A1, KYNU, ZNF665, CDK6, PUS7L, DNAJC13, PAIP2, LFNG, CCAR1, TFAP2C, ACSF3, RPLP0, JARID2, SPINT2, PNPLA8, GFM1, MACO1, CMPK1, CARS2, GPX8, UBA3, COX10, MANBA, MSH6, PRPF3

Column: Table_1.XLS-LRECe_vs_ECe-Unnamed_2
Genes (85): YES1, MAP1A, PRRC2C, KCTD17, HEATR3, SCD5, MPIG6B, ADCY6, EMC3, ZNF532, CAMK2D, PLOD3, ABI2, LRP12, CCDC47, NAA60, ITIH3, SLC14A1, KLHL20, TBXAS1, THRA, SRSF10, ODC1, NDUFA3, RPL29, PPP6R1, SLC25A1, EIF3F, GPBP1L1, KLF10, NR5A2, FGD3, ZNF142, SAR1A, DPH2, CD177, ANAPC1, PRKCI, ACOX3, CCDC77, FOXN3, TCP11L1, TUT1, ZC3H14, ATXN2, MON2, RBM39, CAMK2N1, CNTRL, COL13A1, HUWE1, DVL3, IQGAP1, ATXN10, GPI, KHDRBS1, MYO1E, PRC1, ZNF304, PSTPIP1, TFRC, SMARCD2, HBS1L, PELI1, STRN3, AP1G2, KMT2E, CASC3, HNRNPLL, RAB21, HTATSF1, ERG, KIF1C, STAM, APPBP2, CYSLTR2, FNDC3B, ANK3, EZH1, ZNF568, MAPRE1, STK11IP, THY1, ANKRD12, RBM14

Column: Table_1.XLS-LRECb_vs_LRECe-Unnamed_2
Genes (212): ANAPC10, TNFAIP1, ATG16L1, HIP1, EEF1G, CCR4, MMD, GPI, MTERF1, DRD2, VGLL1, OSBPL7, IRAG1, MDN1, AOC3, TOPORS, GPANK1, SPATA20, SRSF5, TSPAN13, FBXO11, MAP1B, PIGV, ANKS3, ITIH3, SAT2, VMA21, NES, DSP, RPS27, FUBP1, ISOC1, RPL13, NRIP1, FIS1, DNMBP, FBP1, RCAN3, MLLT3, CUTC, ZC3H18, SOBP, CFL1, MBNL2, PCMTD1, EML4, CDC42BPG, EXO1, DRC11, PROCA1, NDUFC1, PLXDC2, CDK13, TM6SF2, PDCD7, MFAP5, MYO18A, BAG6, CYB5A, CASP1, GSPT1, DMXL1, SPICE1, COG4, GOSR2, KIF23, TMBIM6, CNOT4, IGF2, TMEM156, DVL2, CCDC47, DDX6, SLC3A2, RBMS1, PLN, TDP2, STX17, FGF10, MXI1, LY96, AADAT, CDC42, EIF4E3, FST, ATXN7L3B, SLC10A5, FGF2, IL33, BAZ1B, PPIL4, CXCR4, UFM1, CDKN2AIP, NGEF, ANXA6, TRMT13, NRBF2, FLII, DSC3, SLAMF9, ARHGAP17, TOP1, NR5A2, CAMK2D, NUP43, CCR1, SRSF6, MESD, SNRPC, SS18, GPRC5A, NUP153, RRN3, SPAG7, CPSF4, TAF5, MSH6, THY1, CADM3, EPHX1, COLEC12, CLIP1, USP21, GNB4, GTPBP10, TCN1, POSTN, LAMC1, THAP9, RPS7, HTATSF1, ANP32B, A2M, UGP2, MAML3, NUDT9, COL1A2, TPR, DHRS12, GPBP1L1, ADD1, CPEB1, NEK3, HSPA4L, TRIM6-TRIM34, CAVIN2, NCAM1, PEG3, ARL6IP1, LUC7L3, ATF7IP, WWP1, RAB7B, PALB2, SULT1B1, THAP3, TIMM8B, LONRF3, SCNN1G, CCDC107, ZNF74, PLEKHA8, ARV1, MDC1, ETFB, NUP54, TMCC1, PTPN18, MTMR7, S100B, ZMYND8, AKAP7, RAD54B, VWCE, STK11IP, CPXM1, PPP2R5E, NR1H2, AGPS, KIF20B, PPARGC1A, HSPA9, GINS3, ARL10, EEF1AKMT2, ASXL1, MANBA, PCBP1, RPL26L1, ITSN1, URB2, UBE2M, CCDC66, PCGF5, CRNKL1, ZC3HC1, IPO7, CSF3, PRKCB, SLC35B3, PLK2, ATRX, APH1A, TRIB2, HSPB6, GRB14, NKAP, EAF2, AGT, RECQL, WDR33

Column: Table_1.XLS-ECb_vs_ECe-Unnamed_2
Genes (238): COL3A1, HP1BP3, CLIC1, MCL1, OBSL1, DPYSL2, HUWE1, RHOA, SELENON, USP4, RPS24, TBC1D10B, PCOLCE2, HSPA8, MYCBP2, TRAF4, SFPQ, TSPAN31, RPL5, TRIM4, PDIA3, RPL37A, DDX31, CRABP1, LSM7, VPS16, TMEM87A, SHB, EIF4E, MACO1, USP25, YBX1, PIAS2, DDHD2, PHF2, TATDN1, GCAT, ZGPAT, RPLP2, UBC, DDB2, SUGP1, NAA60, CCDC15, NUP88, MED1, RPL19, FTH1, HSPA4, C1QC, CSF2RA, ST3GAL6, TMEM86B, RPL23, SRSF7, RPS4Y2, ADSS2, CDC7, MMP16, TAPT1, SSR2, PSMD14, SF3A1, CAV1, PI16, HOMEZ, KPNB1, RPS16, HNRNPUL1, HMGN3, BLVRB, TYROBP, STRAP, RALGAPA1, NIPBL, BUD13, PRDX2, UBE2V1, BMP4, PCYOX1, SSR1, NCKIPSD, CLIC2, SPARC, COTL1, CD1B, UGT2B4, MYH8, AHSA1, GPSM3, EPB41L1, ITGB1, GPATCH3, EEF1G, LARP1, JARID2, RAP2B, GTF2B, NT5C3B, CAVIN1, EEF1A1, TMED3, FSTL1, EXTL1, RPS27A, SPTBN1, STAT5A, RBM25, CSNK2B, H3-3A, TM6SF1, GNMT, DHRS11, PPP2R2C, MME, OGT, SRSF4, AP1M1, TTC9C, BASP1, PDZD8, CTNNBIP1, SYNCRIP, BACH1, TMA7, SNX27, DELE1, TPT1, NSUN2, H3-3B, FBN1, SUPT4H1, ARHGAP10, ATP4B, RECQL4, ATP5PO, RASSF8, LAPTM4A, XPOT, RNF20, NSD1, HAGHL, SLC38A3, CLCN3, GNPAT, RPS7, RIMKLB, TLK1, CHAD, EIF4E2, CEP170, RPL22L1, LSR, ERBIN, LACTB, SRRM1, MYO6, EEF2, TRIO, FBXL7, RPL7, CDK13, HNRNPDL, CADM1, UBE2E1, SLC13A3, USP16, EIF3A, TOP2B, MAP4K5, SF3B1, ACTA2, YIPF3, POLDIP3, PABPC1, RPL14, GATM, RASAL1, CYP4V2, CCDC47, MMP19, LUC7L, PCP4L1, PARP4, BNIP3L, DAB2IP, MFAP5, HSP90AB1, HMGCS2, PTGES3, ZNF75D, SLC29A1, TUT7, HSPH1, PRMT5, IL21R, SNRPG, LAMTOR3, CCDC80, CRIP2, IGF2, VCP, EIF3D, PDE7B, HSP90AA1, EIF4G2, TPR, SLAMF6, EBP, GDI2, RABGEF1, PLXDC2, NMNAT1, TMTC4, CPSF2, LRCH4, DLEC1, NFIB, DPM3, RAB3IP, JAG1, SREK1, BTNL2, CBX3, AQP7, MAT2B, COL1A1, TAF1, RAB5B, PAFAH1B1, NEFM, TSR1, PTTG1IP, OXCT1, JMJD1C, PSTPIP1, NES, APOE
